Paper: PMC7109044
Source: Rummagene, which extracts columns of genes from supplementary tables. Genes are given as human symbols even where the study used another organism, and not in the table's order.

Column: 41416_2020_745_MOESM1_ESM.docx-3-GeneName
Caption: clinical annotation and follow-up data was collected at Haukeland University Hospital, Bergen, Norway from 200**1**  Supplementary Figures and Tables
Genes (18): SFRP2 POSTN CTHRC1 AREG PHLDA1 COL11A1 GPC6 S100A3 CCND1 MMP1 INHBA SLC6A14 THBS2 FN1 CYP24A1 NNMT FBN1 TMEM45A

Column: 41416_2020_745_MOESM1_ESM.docx-4-GeneName
Caption: clinical annotation and follow-up data was collected at Haukeland University Hospital, Bergen, Norway from 200**1**  Supplementary Figures and Tables
Genes (16): DRC3 RIBC1 CCDC191 SPAG8 TTC21A ODAD4 DNAI7 CFAP43 FOXN4 CFAP70 RNF183 UNG TEKT2 HOXB5 RSPH1 CIMAP3

Column: 41416_2020_745_MOESM2_ESM.xlsx-Ark1-Gene_name
Caption: the low-risk model (low risk in this study is defined as grade 1 and **2**)  Supplementary Table 2
Genes (134): CTNNB1 RAD50 BAX KDR BIRC3 WWTR1 STAT3 YWHAE RPTOR NOTCH1 EPPK1 CCND1 BID ERRFI1 KIT COL6A1 PARK7 SCD GAB2 CAV1 MDM2 MAPK14 ERCC1 ERBB3 PRKCD LDHA BAD NDRG1 CCND3 CDKN1A PECAM1 MSH6 XBP1 BRAF PEA15 SRC YBX1 EIF4EBP1 RELA IGFBP2 YWHAZ EEF2K EEF2 CHEK2 STMN1 CDH2 BAP1 TP53BP1 PREX1 CASP7 ACTB SERPINE1 ESR1 MET RBM15 RPS6KB1 RPS6 SYK SRSF1 PTPN11 MTOR EGFR CDK1 HSPA1A BECN1 FASN CDKN1B TSC1 STAT5A NKX2-1 SMAD1 RAF1 BCL2L11 GATA3 MYH9 NRG1 SMAD4 CHEK1 RICTOR PGR YAP1 ETS1 ITGA2 LCK BCL2L1 AKT1S1 NF2 FOXM1 MAPK9 INPP4B PXN TGM2 VDAC1 EIF4E PCNA PTEN PDPK1 ACACA RB1 MYC JAK2 BCL2 SMAD3 JUN BAK1 PIK3R1 SHC1 YWHAB RAB25 FN1 FOSL1 MAP2K1 XRCC1 ERBB2 L1CAM MAPK8 FOXO3 CCNB1 CDH3 GAPDH RAD51 TFRC G6PD PRKAA1 ANXA1 CDH1 EIF4G1 TSC2 ADAR AR CLDN7 PDCD4 ATM IRS1
